Paper: PMC10766610
Source: Rummagene, which extracts columns of genes from supplementary tables. Genes are given as human symbols even where the study used another organism, and not in the table's order.

Column: 41467_2023_44237_MOESM7_ESM.xlsx-Supplementary_Data-file_5-Unnamed_1
Caption: For hit calling, we set a threshold based on a minimal Firefly signal > log10(1.2**5**)  Supplementary Data 5
Genes (30): CCT2, DCAF1, PA2G4, PDZRN3, PHIP, PSMA2, PSMA5, PSMA7, PSMB1, PSMB2, PSMB3, PSMB4, PSMB5, PSMB6, PSMB7, PSMC1, PSMC2, PSMC3, PSMC4, PSMC5, PSMD1, PSMD11, PSMD13, PSMD2, PSMD6, RBX1, RPS27A, UBA3, UBAP1, ZNF207

Column: 41467_2023_44237_MOESM6_ESM.xlsx-Supplementary_Data-file_4-symbol; 41467_2023_44237_MOESM15_ESM.xlsx-Fig_4D-symbol
Caption: degradation of BRD9, we performed a CRISPR knock-out rescue screen with an arrayed ubiquitin-sublibrary (9**4**)  Supplementary Data 4
Genes (928): ABI2, ABRAXAS1, ABRAXAS2, ACTB, ACTG1, ACVR1B, AGL, AICDA, AIRE, AKT1, AKTIP, AMBRA1, AMFR, ANAPC1, ANAPC10, ANAPC11, ANAPC13, ANAPC15, ANAPC16, ANAPC2, ANAPC4, ANAPC5, ANAPC7, ANKIB1, APC2, AREL1, ARIH1, ARIH2, ARK2C, ARRB1, ARRB2, ARRDC3, ARRDC4, ASB1, ASB10, ASB11, ASB12, ASB13, ASB15, ASB16, ASB17, ASB18, ASB2, ASB4, ASB5, ASB6, ASB7, ASB8, ASB9, ATG3, ATG7, ATP6V0C, ATRIP, ATRX, AURKA, AXIN1, AXIN2, B2M, BABAM2, BAG5, BAG6, BARD1, BCL10, BCL2, BCOR, BFAR, BID, BIRC2, BIRC3, BIRC5, BIRC6, BIRC7, BLMH, BLZF1, BRAP, BRCA1, BRCA2, BRD9, BTBD1, BTBD2, BTRC, BUB1B, BUB3, CACUL1, CALR, CAND1, CAND2, CASC3, CASP10, CASP8, CBFB, CBL, CBLB, CBLC, CBLL1, CBLL2, CBX8, CCDC22, CCDC50, CCNB1, CCNB1IP1, CCNC, CCNF, CCT2, CD40, CDC16, CDC20, CDC23, CDC26, CDC27, CDC34, CDC73, CDCA3, CDH1, CDK1, CDK2, CDK5RAP3, CDK8, CDKN1A, CDKN1B, CDKN2A, CGRRF1, CHD5, CHEK2, CHFR, CHMP3, CISH, CLU, CNOT4, COMMD1, COP1, CRBN, CRY1, CRY2, CTR9, CUL1, CUL2, CUL3, CUL4A, CUL4B, CUL5, CUL7, CUL9, CXCR4, DAXX, DCAF1, DCAF10, DCAF11, DCAF12, DCAF15, DCAF16, DCAF17, DCAF4, DCAF5, DCAF6, DCAF7, DCAF8, DCST1, DCUN1D1, DDA1, DDB1, DDB2, DERL1, DET1, DIO2, DLG3, DNAJA1, DNAJA3, DNAJC2, DNM1L, DPF1, DPF2, DTL, DTX1, DTX2, DTX3, DTX3L, DTX4, DYRK2, DZIP3, E4F1, EGFR, EGR2, EIF4E2, ELOA2, ELOB, ELOC, ENC1, EPS15, ERCC8, FAAP20, FAF1, FAF2, FAN1, FANCF, FANCL, FBH1, FBXL12, FBXL13, FBXL14, FBXL15, FBXL16, FBXL17, FBXL18, FBXL19, FBXL2, FBXL20, FBXL22, FBXL3, FBXL4, FBXL5, FBXL6, FBXL7, FBXL8, FBXO10, FBXO11, FBXO15, FBXO16, FBXO17, FBXO2, FBXO21, FBXO22, FBXO24, FBXO25, FBXO27, FBXO28, FBXO3, FBXO30, FBXO31, FBXO32, FBXO33, FBXO34, FBXO36, FBXO38, FBXO39, FBXO4, FBXO40, FBXO41, FBXO42, FBXO43, FBXO44, FBXO45, FBXO46, FBXO47, FBXO48, FBXO5, FBXO6, FBXO7, FBXO8, FBXO9, FBXW11, FBXW12, FBXW2, FBXW4, FBXW5, FBXW8, FBXW9, FEM1A, FEM1B, FEM1C, FHIT, FOXL2, FOXO1, FZD5, FZD6, FZD8, FZR1, G2E3, GAN, GAPDH, GGN, GLMN, GPR37, GRIK2, GSK3B, GTPBP4, HACE1, HAMP, HDAC6, HECTD1, HECTD2, HECTD3, HECTD4, HECW1, HECW2, HERC1, HERC2, HERC3, HERC4, HERC5, HERC6, HIF1A, HLTF, HM13, HPRT1, HSPA5, HSPA8, HSPA9, HSPB1, HSPBP1, HSPD1, HUWE1, IDE, IKBKG, IRAK1, IRF2BP1, IRF2BPL, ITCH, JKAMP, KBTBD13, KBTBD7, KCNH2, KCNQ3, KCTD10, KCTD11, KCTD13, KDM2A, KDM2B, KDM4A, KEAP1, KIF18A, KLHL10, KLHL12, KLHL13, KLHL15, KLHL17, KLHL2, KLHL20, KLHL21, KLHL22, KLHL24, KLHL25, KLHL3, KLHL36, KLHL40, KLHL41, KLHL42, KLHL7, KLHL8, KLHL9, KMT2C, KMT2D, LEO1, LMO7, LNPEP, LNX1, LNX2, LONRF1, LONRF2, LONRF3, LRR1, LRRC41, LRRK2, LRSAM1, LTBR, LTN1, LYN, MAD1L1, MAD2L1, MAD2L2, MAGEC2, MALT1, MAP3K1, MARCHF1, MARCHF10, MARCHF11, MARCHF2, MARCHF3, MARCHF4, MARCHF5, MARCHF6, MARCHF7, MARCHF8, MARCHF9, MARK4, MC1R, MC4R, MDM2, MDM4, MED1, MED10, MED11, MED12, MED17, MED20, MED21, MED23, MED24, MED6, MED7, MED8, MEX3A, MEX3B, MEX3C, MEX3D, MFN2, MGRN1, MIB1, MIB2, MID1, MID2, MKRN1, MKRN2, MKRN3, MNAT1, MOAP1, MOCS3, MSL2, MUL1, MVB12A, MYCBP2, MYLIP, MYOD1, N4BP1, NAE1, NBR1, NDFIP1, NDFIP2, NEDD4, NEDD4L, NEDD8, NEURL1, NEURL1B, NEURL3, NEUROD2, NFE2L2, NFKBIA, NFX1, NFXL1, NGFR, NHLRC1, NKD2, NLK, NLRC4, NOSIP, NSD1, NSD2, NSD3, NSFL1C, NSMCE1, NSMCE2, NUB1, NUP62, NXN, OBI1, OPTN, OS9, OSTM1, PA2G4, PACRG, PAF1, PARK7, PARP10, PATZ1, PAX6, PAXIP1, PCBP2, PCGF1, PCGF2, PCGF3, PCGF5, PCGF6, PCNP, PDCL3, PDE4D, PDZD4, PDZRN3, PDZRN4, PELI1, PELI2, PELI3, PER1, PER2, PER3, PEX10, PEX12, PEX2, PHC1, PHF14, PHF21A, PHF7, PHIP, PHRF1, PIAS1, PIAS2, PIAS3, PIAS4, PINK1, PJA1, PJA2, PLK1, PML, POLR2A, POU5F1, PPARA, PPARGC1A, PPIL2, PRICKLE1, PRKACA, PRKACB, PRKAR1A, PRKAR2A, PRKAR2B, PRKCQ, PRKN, PRMT3, PRPF19, PRR5L, PSMA1, PSMA2, PSMA3, PSMA4, PSMA5, PSMA6, PSMA7, PSMA8, PSMB1, PSMB10, PSMB11, PSMB2, PSMB3, PSMB4, PSMB5, PSMB6, PSMB7, PSMB8, PSMB9, PSMC1, PSMC2, PSMC3, PSMC4, PSMC5, PSMC6, PSMD1, PSMD10, PSMD11, PSMD12, PSMD13, PSMD2, PSMD3, PSMD4, PSMD5, PSMD6, PSMD8, PSMD9, PSME1, PSME2, PSME3, PSME4, PSMF1, PTTG1IP, RAB40A, RAB40AL, RAB40B, RAB40C, RABGEF1, RAD18, RAD23A, RAD23B, RAD51, RAG1, RAG2, RALA, RALB, RANGAP1, RAPSN, RASD2, RASSF1, RB1, RBBP6, RBCK1, RBX1, RC3H1, RC3H2, RCHY1, RELA, RFFL, RFPL2, RFPL3, RFPL4B, RFWD3, RHOBTB1, RHOBTB3, RING1, RIPK1, RLIM, RNF10, RNF103, RNF11, RNF111, RNF112, RNF113A, RNF113B, RNF114, RNF115, RNF121, RNF122, RNF123, RNF125, RNF126, RNF128, RNF13, RNF130, RNF133, RNF135, RNF138, RNF139, RNF14, RNF141, RNF144A, RNF144B, RNF145, RNF146, RNF148, RNF149, RNF150, RNF151, RNF152, RNF157, RNF166, RNF167, RNF168, RNF169, RNF17, RNF170, RNF175, RNF180, RNF181, RNF182, RNF183, RNF185, RNF186, RNF187, RNF19A, RNF19B, RNF2, RNF20, RNF207, RNF208, RNF212, RNF213, RNF214, RNF215, RNF216, RNF217, RNF220, RNF222, RNF24, RNF25, RNF26, RNF31, RNF32, RNF34, RNF38, RNF39, RNF4, RNF40, RNF41, RNF43, RNF44, RNF6, RNF7, RNF8, RNFT2, RPA2, RPLP0, RPS27A, RSPRY1, RUSC1, RYBP, SAE1, SASH1, SCAMP3, SCN5A, SEPTIN4, SH3RF1, SH3RF2, SHARPIN, SHPRH, SIAH1, SIAH2, SIRT2, SKI, SKP1, SKP2, SLC67A1, SMAD2, SMAD3, SMAD5, SMAD6, SMAD7, SMURF1, SMURF2, SNCAIP, SNX9, SOCS1, SOCS2, SOCS3, SOCS4, SOCS5, SOCS6, SOCS7, SPART, SPOP, SPOPL, SPRTN, SPSB1, SPSB2, SPSB3, SPSB4, SQSTM1, STING1, STUB1, STX8, SUGT1, SUMO1, SUZ12, SVBP, SYTL4, SYVN1, TAB2, TANK, TCP1, TEX14, TMBIM6, TMEM129, TNFAIP1, TNFAIP3, TNFRSF14, TNFRSF1B, TNIP1, TNIP2, TNIP3, TNKS, TNKS2, TOLLIP, TOM1L1, TOP2A, TOPORS, TPP2, TRAF1, TRAF2, TRAF3, TRAF4, TRAF5, TRAF6, TRAF7, TRAIP, TREX1, TRIB1, TRIB2, TRIB3, TRIM10, TRIM11, TRIM13, TRIM15, TRIM17, TRIM2, TRIM21, TRIM22, TRIM23, TRIM24, TRIM25, TRIM26, TRIM27, TRIM28, TRIM3, TRIM31, TRIM32, TRIM33, TRIM35, TRIM36, TRIM37, TRIM38, TRIM4, TRIM40, TRIM41, TRIM42, TRIM43, TRIM44, TRIM45, TRIM46, TRIM47, TRIM49, TRIM49B, TRIM5, TRIM50, TRIM51, TRIM52, TRIM54, TRIM55, TRIM56, TRIM58, TRIM59, TRIM60, TRIM62, TRIM63, TRIM64B, TRIM64C, TRIM65, TRIM67, TRIM68, TRIM69, TRIM71, TRIM72, TRIM8, TRIM9, TRIML1, TRIML2, TRIOBP, TRIP12, TRPC4AP, TSG101, TSPAN17, TSPYL5, TTC3, TTK, TUBB, TULP4, TXNIP, UBA1, UBA2, UBA3, UBA5, UBA52, UBA6, UBA7, UBAC1, UBAP1, UBC, UBD, UBE2A, UBE2B, UBE2C, UBE2D1, UBE2D2, UBE2D4, UBE2E1, UBE2E2, UBE2E3, UBE2F, UBE2G1, UBE2G2, UBE2H, UBE2I, UBE2J1, UBE2J2, UBE2K, UBE2L3, UBE2L6, UBE2M, UBE2N, UBE2NL, UBE2O, UBE2Q1, UBE2Q2, UBE2QL1, UBE2R2, UBE2S, UBE2T, UBE2U, UBE2V1, UBE2V2, UBE2W, UBE2Z, UBE3A, UBE3B, UBE3C, UBE3D, UBE4A, UBE4B, UBOX5, UBQLN1, UBQLN4, UBR1, UBR2, UBR3, UBR4, UBR5, UBR7, UBXN1, UBXN11, UBXN2A, UBXN2B, UEVLD, UFC1, UFD1, UFL1, UFM1, UHRF1, UHRF2, USP27X, UVSSA, VCP, VHL, VHLL, VPS28, VPS36, VPS41, VPS8, WAC, WDSUB1, WDTC1, WFS1, WSB1, WSB2, WWP1, WWTR1, XBP1, XIAP, XRCC5, ZBTB16, ZC3HC1, ZER1, ZFAND5, ZFAND6, ZMYM2, ZMYND11, ZNF207, ZNF675, ZNRF1, ZNRF2, ZNRF3, ZNRF4, ZRANB3, ZSWIM2, ZYG11A, ZYG11B

Column: 41467_2023_44237_MOESM5_ESM.xlsx-Supplementary_Data-file_3-Gene_Symbol
Caption: degradation of BRD9, we performed a CRISPR knock-out rescue screen with an arrayed ubiquitin-sublibrary (94**3**)  Supplementary Data 3
Genes (929): ABI2, ABRAXAS1, ABRAXAS2, ACTB, ACTG1, ACVR1B, AGL, AICDA, AIRE, AKT1, AKTIP, AMBRA1, AMFR, ANAPC1, ANAPC10, ANAPC11, ANAPC13, ANAPC15, ANAPC16, ANAPC2, ANAPC4, ANAPC5, ANAPC7, ANKIB1, APC2, AREL1, ARIH1, ARIH2, ARK2C, ARRB1, ARRB2, ARRDC3, ARRDC4, ASB1, ASB10, ASB11, ASB12, ASB13, ASB15, ASB16, ASB17, ASB18, ASB2, ASB4, ASB5, ASB6, ASB7, ASB8, ASB9, ATG3, ATG7, ATP6V0C, ATRIP, ATRX, AURKA, AXIN1, AXIN2, B2M, BABAM2, BAG5, BAG6, BARD1, BCL10, BCL2, BCOR, BFAR, BID, BIRC2, BIRC3, BIRC5, BIRC6, BIRC7, BLMH, BLZF1, BRAP, BRCA1, BRCA2, BTBD1, BTBD2, BTRC, BUB1B, BUB3, CACUL1, CALR, CAND1, CAND2, CASC3, CASP10, CASP8, CBFB, CBL, CBLB, CBLC, CBLL1, CBLL2, CBX8, CCDC22, CCDC50, CCNB1, CCNB1IP1, CCNC, CCNF, CCT2, CD40, CDC16, CDC20, CDC23, CDC26, CDC27, CDC34, CDC73, CDCA3, CDH1, CDK1, CDK2, CDK5RAP3, CDK8, CDKN1A, CDKN1B, CDKN2A, CGRRF1, CHD5, CHEK2, CHFR, CHMP3, CISH, CLU, CNOT4, COMMD1, COP1, CRBN, CRY1, CRY2, CTR9, CUL1, CUL2, CUL3, CUL4A, CUL4B, CUL5, CUL7, CUL9, CXCR4, DAXX, DCAF1, DCAF10, DCAF11, DCAF12, DCAF13, DCAF15, DCAF16, DCAF17, DCAF4, DCAF5, DCAF6, DCAF7, DCAF8, DCST1, DCUN1D1, DDA1, DDB1, DDB2, DERL1, DET1, DIABLO, DIO2, DLG3, DNAJA1, DNAJA3, DNAJC2, DNM1L, DPF1, DPF2, DTL, DTX1, DTX2, DTX3, DTX3L, DTX4, DYRK2, DZIP3, E4F1, EGFR, EGR2, EIF4E2, ELOA2, ELOB, ELOC, ENC1, EPS15, ERCC8, FAAP20, FAF1, FAF2, FAN1, FANCF, FANCL, FBH1, FBXL12, FBXL13, FBXL14, FBXL15, FBXL16, FBXL17, FBXL18, FBXL19, FBXL2, FBXL20, FBXL22, FBXL3, FBXL4, FBXL5, FBXL6, FBXL7, FBXL8, FBXO10, FBXO11, FBXO15, FBXO16, FBXO17, FBXO2, FBXO21, FBXO22, FBXO24, FBXO25, FBXO27, FBXO28, FBXO3, FBXO30, FBXO31, FBXO32, FBXO33, FBXO34, FBXO36, FBXO38, FBXO39, FBXO4, FBXO40, FBXO41, FBXO42, FBXO43, FBXO44, FBXO45, FBXO46, FBXO47, FBXO48, FBXO5, FBXO6, FBXO7, FBXO8, FBXO9, FBXW11, FBXW12, FBXW2, FBXW4, FBXW5, FBXW8, FBXW9, FEM1A, FEM1B, FEM1C, FHIT, FOXL2, FOXO1, FZD4, FZD5, FZD6, FZD8, FZR1, G2E3, GAN, GAPDH, GGN, GLMN, GPR37, GRIK2, GSK3B, GTPBP4, HACE1, HAMP, HDAC6, HECTD1, HECTD2, HECTD3, HECTD4, HECW1, HECW2, HERC1, HERC2, HERC3, HERC4, HERC5, HERC6, HFE, HIF1A, HLTF, HM13, HPRT1, HSPA5, HSPA8, HSPA9, HSPB1, HSPBP1, HSPD1, HUWE1, IDE, IKBKG, ILRUN, IRAK1, IRF2BP1, IRF2BPL, ITCH, JKAMP, KBTBD13, KBTBD7, KCNH2, KCNQ3, KCTD10, KCTD11, KCTD13, KDM2A, KDM2B, KDM4A, KEAP1, KIF18A, KLHL10, KLHL12, KLHL13, KLHL15, KLHL17, KLHL2, KLHL20, KLHL21, KLHL22, KLHL24, KLHL25, KLHL3, KLHL36, KLHL40, KLHL41, KLHL42, KLHL7, KLHL8, KLHL9, KMT2C, KMT2D, LEO1, LMO7, LNPEP, LNX1, LNX2, LONRF1, LONRF2, LONRF3, LRR1, LRRC41, LRRK2, LRSAM1, LTBR, LTN1, LYN, MAD1L1, MAD2L1, MAD2L2, MAGEC2, MALT1, MAP3K1, MARK4, MC1R, MC4R, MDM2, MDM4, MED1, MED10, MED11, MED12, MED17, MED20, MED21, MED23, MED24, MED31, MED6, MED7, MED8, MEX3A, MEX3B, MEX3C, MEX3D, MFN2, MGRN1, MIB1, MIB2, MID1, MID2, MKRN1, MKRN2, MKRN3, MNAT1, MOAP1, MOCS3, MSL2, MUL1, MVB12A, MYCBP2, MYLIP, MYOD1, N4BP1, NAE1, NBR1, NDFIP1, NDFIP2, NEDD4, NEDD4L, NEDD8, NEURL1, NEURL1B, NEURL2, NEURL3, NEUROD2, NFE2L2, NFKBIA, NFX1, NFXL1, NGFR, NHLRC1, NKD2, NLK, NLRC4, NOSIP, NSD1, NSD2, NSD3, NSFL1C, NSMCE1, NSMCE2, NUB1, NUP62, NXN, OBI1, OPTN, OS9, OSTM1, PA2G4, PACRG, PAF1, PARK7, PARP10, PATZ1, PAX6, PAXIP1, PCBP2, PCGF1, PCGF2, PCGF3, PCGF5, PCGF6, PCNP, PDCL3, PDE4D, PDZD4, PDZRN3, PDZRN4, PELI1, PELI2, PELI3, PER1, PER2, PER3, PEX10, PEX12, PEX2, PHC1, PHF14, PHF21A, PHF7, PHIP, PHRF1, PIAS1, PIAS2, PIAS3, PIAS4, PINK1, PJA1, PJA2, PLK1, PML, POLR2A, POU5F1, PPARA, PPARGC1A, PPIL2, PRICKLE1, PRKACA, PRKACB, PRKAR1A, PRKAR2A, PRKAR2B, PRKCQ, PRKN, PRMT3, PRPF19, PRR5L, PSMA1, PSMA2, PSMA3, PSMA4, PSMA5, PSMA6, PSMA7, PSMA8, PSMB1, PSMB10, PSMB11, PSMB2, PSMB3, PSMB4, PSMB5, PSMB6, PSMB7, PSMB8, PSMB9, PSMC1, PSMC2, PSMC3, PSMC4, PSMC5, PSMC6, PSMD1, PSMD10, PSMD11, PSMD12, PSMD13, PSMD2, PSMD3, PSMD4, PSMD5, PSMD6, PSMD8, PSMD9, PSME1, PSME2, PSME3, PSME4, PSMF1, PTTG1IP, RAB40A, RAB40AL, RAB40B, RAB40C, RABGEF1, RAD18, RAD23A, RAD23B, RAD51, RAG1, RAG2, RALA, RALB, RANGAP1, RAPSN, RASD2, RASSF1, RB1, RBBP6, RBCK1, RBX1, RC3H1, RC3H2, RCHY1, RELA, RFFL, RFPL2, RFPL3, RFPL4B, RFWD3, RHOBTB1, RHOBTB3, RING1, RIPK1, RLIM, RNF10, RNF103, RNF11, RNF111, RNF112, RNF113A, RNF113B, RNF114, RNF115, RNF121, RNF122, RNF123, RNF125, RNF126, RNF128, RNF13, RNF130, RNF133, RNF135, RNF138, RNF139, RNF14, RNF141, RNF144A, RNF144B, RNF145, RNF146, RNF148, RNF149, RNF150, RNF151, RNF152, RNF157, RNF166, RNF167, RNF168, RNF169, RNF17, RNF170, RNF175, RNF180, RNF181, RNF182, RNF183, RNF185, RNF186, RNF187, RNF19A, RNF19B, RNF2, RNF20, RNF207, RNF208, RNF212, RNF213, RNF214, RNF215, RNF216, RNF217, RNF220, RNF222, RNF24, RNF25, RNF26, RNF31, RNF32, RNF34, RNF38, RNF39, RNF4, RNF40, RNF41, RNF43, RNF44, RNF6, RNF7, RNF8, RNFT1, RNFT2, RPA2, RPLP0, RPS27A, RSPRY1, RUSC1, RYBP, SAE1, SASH1, SCAMP3, SCN5A, SH3RF1, SH3RF2, SHARPIN, SHPRH, SIAH1, SIAH2, SIRT2, SKI, SKP1, SKP2, SLC67A1, SMAD2, SMAD3, SMAD5, SMAD6, SMAD7, SMURF1, SMURF2, SNCAIP, SNX9, SOCS1, SOCS2, SOCS3, SOCS4, SOCS5, SOCS6, SOCS7, SPART, SPOP, SPOPL, SPRTN, SPSB1, SPSB2, SPSB3, SPSB4, SQSTM1, STING1, STUB1, STX8, SUGT1, SUMO1, SUMO2, SUZ12, SVBP, SYTL4, SYVN1, TAB2, TANK, TBC1D7, TCP1, TEX14, TMBIM6, TMEM129, TNFAIP1, TNFAIP3, TNFRSF14, TNFRSF1B, TNIP1, TNIP2, TNIP3, TNKS, TNKS2, TOLLIP, TOM1L1, TOP2A, TOPORS, TPP2, TRAF1, TRAF2, TRAF3, TRAF4, TRAF5, TRAF6, TRAF7, TRAIP, TREX1, TRIB1, TRIB2, TRIB3, TRIM10, TRIM11, TRIM13, TRIM15, TRIM17, TRIM2, TRIM21, TRIM22, TRIM23, TRIM24, TRIM25, TRIM26, TRIM27, TRIM28, TRIM3, TRIM31, TRIM32, TRIM33, TRIM35, TRIM36, TRIM37, TRIM38, TRIM4, TRIM40, TRIM41, TRIM42, TRIM43, TRIM44, TRIM45, TRIM46, TRIM47, TRIM49, TRIM49B, TRIM5, TRIM50, TRIM51, TRIM52, TRIM54, TRIM55, TRIM56, TRIM58, TRIM59, TRIM60, TRIM61, TRIM62, TRIM63, TRIM64B, TRIM64C, TRIM65, TRIM67, TRIM68, TRIM69, TRIM71, TRIM72, TRIM8, TRIM9, TRIML1, TRIML2, TRIOBP, TRIP12, TRPC4AP, TSG101, TSPAN17, TSPYL5, TTC3, TTK, TUBB, TULP4, TXNIP, UBA1, UBA2, UBA3, UBA5, UBA52, UBA6, UBA7, UBAC1, UBAP1, UBB, UBC, UBD, UBE2A, UBE2B, UBE2C, UBE2D1, UBE2D2, UBE2D3, UBE2D4, UBE2E1, UBE2E2, UBE2E3, UBE2F, UBE2G1, UBE2G2, UBE2H, UBE2I, UBE2J1, UBE2J2, UBE2K, UBE2L3, UBE2L6, UBE2M, UBE2N, UBE2NL, UBE2O, UBE2Q1, UBE2Q2, UBE2QL1, UBE2R2, UBE2S, UBE2T, UBE2U, UBE2V1, UBE2V2, UBE2W, UBE2Z, UBE3A, UBE3B, UBE3C, UBE3D, UBE4A, UBE4B, UBOX5, UBQLN1, UBQLN4, UBR1, UBR2, UBR3, UBR4, UBR5, UBR7, UBXN1, UBXN11, UBXN2A, UBXN2B, UBXN7, UEVLD, UFC1, UFD1, UFL1, UFM1, UHRF1, UHRF2, USP27X, UVSSA, VCP, VHL, VHLL, VPS28, VPS36, VPS41, VPS8, WAC, WDSUB1, WDTC1, WFS1, WSB1, WSB2, WWP1, WWTR1, XBP1, XIAP, XRCC5, ZBTB16, ZC3HC1, ZER1, ZFAND5, ZFAND6, ZMYM2, ZMYND11, ZNF207, ZNF675, ZNRF1, ZNRF2, ZNRF3, ZNRF4, ZRANB3, ZSWIM2, ZYG11A, ZYG11B

Column: 41467_2023_44237_MOESM3_ESM.xlsx-Supp_Data_file_1-Unnamed_0; 41467_2023_44237_MOESM15_ESM.xlsx-Fig_1A-symbol
Caption: in30. Additionally, a recent publication described reversible ligands binding to the WD40 domain of DCAF**1**  Supplementary Data 1
Genes (48): AMBRA1, BRWD1, BTRC, CDC20, COP1, DCAF1, DCAF10, DCAF11, DCAF12, DCAF12L1, DCAF12L2, DCAF13, DCAF4, DCAF4L1, DCAF4L2, DCAF5, DCAF6, DCAF7, DCAF8, DCAF8L1, DCAF8L2, DDB1, DDB2, DTL, ERCC8, FBXW10, FBXW10B, FBXW11, FBXW12, FBXW2, FBXW4, FBXW5, FBXW7, FBXW8, FBXW9, FZR1, HERC1, KCTD3, PHIP, PRPF19, RFWD3, SHKBP1, TRAF7, TULP4, WDSUB1, WDTC1, WSB1, WSB2

Column: 41467_2023_44237_MOESM15_ESM.xlsx-Fig_1C-symbol
Caption: Source data file
Genes (8): CRBN, DCAF1, DCAF16, KEAP1, MDM2, RNF4, VHL, XIAP

Column: 41467_2023_44237_MOESM15_ESM.xlsx-Fig_4E-Unnamed_17
Caption: Source data file
Genes (6): BRD9, CUL4A, CUL4B, DCAF1, DDB1, RBX1

Column: 41467_2023_44237_MOESM15_ESM.xlsx-Suppl_Fig_5F-Unnamed_2
Caption: Source data file
Genes (116): ACTB, AICDA, AIRE, AMFR, ANAPC1, ANAPC5, APC2, ARIH1, ARRB2, ASB18, ASB7, ATG3, ATG7, ATP6V0C, AXIN1, B2M, BAG5, BAG6, BID, BIRC5, BIRC6, BLMH, BLZF1, BUB1B, BUB3, CACUL1, CALR, CAND1, CAND2, CASC3, CBL, CBLC, CCDC22, CCDC50, CCNB1IP1, CCNF, CD40, CDC16, CDC20, CDC27, CDC73, CDCA3, CDK1, CDK5RAP3, CDK8, CDKN1B, CGRRF1, CUL3, CUL4A, CUL4B, CUL7, CUL9, DAXX, DCAF15, DCAF4, DCAF7, DCST1, DERL1, DIO2, DTX1, DTX4, ENC1, FANCF, FBXL12, FBXL14, FBXL17, FBXL19, FBXL22, FBXL3, FBXL5, FBXL8, FBXO15, FBXO16, FBXO17, FBXO2, FBXO21, FBXO22, FBXO31, FBXO39, FBXO40, FBXO9, FZR1, KDM2A, MARCHF5, MARCHF6, MED8, PCGF6, POLR2A, POU5F1, PRPF19, PSMA1, PSMA6, PSMD3, PSMD4, RC3H2, RNF103, RNF144A, RNF157, RNF8, SMURF2, TRAF3, TRIM2, TRIM27, TRIM33, TRIM41, TRIM54, TRIM65, TRIM69, UBE2T, UBE3B, UBE4B, UBQLN1, VPS28, VPS36, XRCC5, ZMYND11
